Source: Rummagene, which extracts columns of genes from supplementary tables. Genes are given as human symbols even where the study used another organism, and not in the table's order.

Genes (16): IL10, IL13, IL15, IL17A, IL18, IL1RN, IL2, IL3, IL4, IL5, IL6, IL7, IL9, KITLG, LIF, MIF
Column: v1.xml-Table_2-Cytokines

Paper: PMC4648242
